Gene lists read by software from the paper's tables and supplementary files (Rummagene). Names were converted to human gene symbols, whatever the organism studied; row order is not kept.

Genes (5): CD14, CD200, CD200R1, GFAP, IL6
Column: v1.xml-Table_1-Primer

Paper: PMC5617797
